Paper: PMC7969469
Source: Rummagene, which extracts columns of genes from supplementary tables. Genes are given as human symbols even where the study used another organism, and not in the table's order.

Column: v1.xml-Table_1-Unnamed_0
Genes (10): AKT3, CAMK1, PRKCQ, TAOK3, MAP2K1, HK2, RAF1, TGFBR2, PTK2, PAK6
